Paper: PMC12682473
Source: Rummagene, which extracts columns of genes from supplementary tables. Genes are given as human symbols even where the study used another organism, and not in the table's order.

Column: JCMM-29-e70973.nxml-TABLE_2-Name
Genes (9): GAPDH NT5E PCSK5 PFN2 PLA2R1 PTPRO SMC5 TIMM17B UBC

Column: JCMM-29-e70973-s002.xlsx-Table_S1_Primary_mRNA_DEGs-Supplementary_Table_1_DESeq2_result_for_PrimaryT_vs_PrimaryN_group_in_mRNA_data; JCMM-29-e70973-s002.xlsx-Table_S1_Primary_mRNA_DEGs-Unnamed_11
Genes (764): ABCA3 ABCA5 ABCB11 ABCC3 ABCC4 ABCC6 ABHD1 ABHD17C ABLIM3 ABRACL ABTB2 ACAT1 ACBD4 ACER2 ACHE ACOD1 ACP5 ACTG2 ADAM23 ADAMDEC1 ADAMTS14 ADCY4 ADGRG7 ADHFE1 ADRA1A ADRA2A ADTRP AHR AIF1 AIF1L AIG1 AKAP6 AKR1C1 AKR1C2 ALAS2 ALDH1A2 ALOX12 ALOX15 ALOX15B ALOX5AP ALPK2 AMH ANGPT1 ANGPT4 ANGPTL1 ANKRD22 ANKRD53 ANO2 ANXA8 ANXA8L1 APOBEC3B APOC1 ARG2 ARHGAP22 ARHGAP6 ARHGEF37 ARL4C ARNT2 ATP7B AZIN2 BBOX1 BCAT1 BCL2A1 BCL2L14 BEND6 BIRC3 BIRC5 BLVRA BMAL2 BMP2K BMP5 BNC1 BOLL BRSK2 BTD C11orf71 C13orf46 C1orf54 C5orf15 C6orf141 CABP1 CACNA1H CACNA2D3 CADM2 CALCOCO1 CALN1 CAP2 CAPG CAPN5 CARNS1 CASKIN2 CASP1 CASQ2 CAVIN4 CBLC CBLN1 CCDC152 CCDC3 CCDC69 CCL14 CCNA2 CCNB1 CCNF CCR5 CD1E CD2 CD200 CD24 CD300LF CD4 CD44 CD68 CD74 CD86 CD8B2 CD9 CDCA8 CDCP1 CDH26 CDH6 CDH7 CDK1 CDK18 CEACAM6 CELSR1 CENPF CENPW CEP15 CFL2 CHI3L1 CHRNA7 CHRNB4 CIT CKAP2L CLDN1 CLDN16 CLDN3 CLDN4 CLEC6A CLEC7A CLSTN2 CLVS1 CNN1 CNTNAP2 COBLL1 COL11A1 COL16A1 COL19A1 COL22A1 COL27A1 COL9A2 COMMD8 COMP COQ10A COQ6 COQ8A CORO2A COX6B2 COXFA4L3 CRHBP CSAD CSAG3 CSDC2 CST1 CSTA CTH CTSD CTSH CTSL CXCL17 CXCL9 CYBB CYP1B1 CYP27B1 DAPL1 DCT DDX4 DEFB132 DES DHDDS DHRS11 DLEC1 DLEU7 DLX5 DLX6 DMGDH DMKN DMXL2 DNAH1 DNAJC5B DNAJC6 DRAM1 DRP2 DSC2 DSC3 DSG3 DSP DUSP10 DUSP8 ECRG4 EFHD2 EGFL7 EIF3C ENPP1 ENTPD3 EPAS1 EPB41L1 EPB42 EPHB2 EPOP EPSTI1 EPYC ESCO2 ESM1 ESR2 ESRRB ETV5 ETV7 EXO1 EYA4 EYS FABP6 FAM111B FAM13A FAM163A FAM222A FANCB FANCL FAS FASLG FBN2 FCER1G FCGR1A FCGR3A FERMT1 FGD6 FHIP1A FHL5 FIGNL2 FITM2 FJX1 FLRT1 FMNL2 FMOD FN3K FOXM1 FOXN1 FOXP3 FOXQ1 FPR3 FRAS1 FRK FSCN1 FSTL4 FXYD3 GABRG3 GALNT1 GAPDH GARIN1A GATA2 GCSH GDPD3 GJA1 GJA3 GJB3 GJB5 GNA15 GNAZ GPAM GPER1 GPLD1 GPR137B GPR141 GPR17 GPR39 GPR82 GPR84 GPRIN2 GPT2 GREB1L GRIK3 GRIK5 GRIN1 GRIN2B GRIP1 GRM4 GSAP GSTO1 GZMA GZMB GZMK H2AC12 H2AC13 H2AC21 H2BC13 H2BC6 H3C1 H3C10 H3C13 H4C1 H4C11 H4C12 H4C4 H4C9 HAPLN1 HBB HBD HELLS HES2 HLA-DMB HLA-DOA HLA-DPA1 HLA-DPB1 HLA-DRA HLF HMOX1 HMSD HOXB9 HPGD HPRT1 HPSE2 HTATIP2 HYAL1 ICAM1 ICAM5 ID2 IFIH1 IGFL2 IGSF6 IKBKE IL17REL IL18 IL18R1 IL1R2 IL22RA2 IL2RA IL2RG IL32 IL4I1 IL7 INKA2 INPP1 INPP5J INSM1 IRAG1 ITGA2B ITGA8 ITGAV ITGB3 ITGB8 ITIH3 JADE1 JAK2 JPH2 KANK1 KCNA5 KCNAB1 KCNB1 KCNH3 KCNJ10 KCNMA1 KCNQ3 KCNT1 KCTD21 KDM4D KEL KIF1C KIF2C KIF4A KLB KLF8 KLHL31 KREMEN1 KREMEN2 KRT13 KRT16 KRT19 KRT2 KRT23 KRT5 LACC1 LACTB LAD1 LAMC2 LAMP3 LAP3 LAPTM5 LAYN LCAT LCN2 LCP1 LDB3 LDLRAD2 LETM2 LGALS9 LGI2 LGR5 LHCGR LHFPL2 LILRB4 LIMS2 LMNB2 LMOD1 LOXL4 LRATD1 LRRC1 LRRC10B LRRC15 LRRC55 LRRIQ1 LSAMP LTB LY75 LYZ MAD2L1 MAL2 MAP7D2 MARCHF1 MARCHF8 MARCKSL1 MASP1 MCAM MEOX1 MEP1A MFSD2B MGAM MGAM2 MGLL MICALL2 MILR1 MINDY1 MKI67 MLPH MLYCD MMP11 MMP12 MMP9 MMRN1 MOGAT2 MOXD1 MREG MRNIP MROH6 MSTN MTURN MUC15 MYBPC1 MYBPC2 MYCBPAP MYCL MYH11 MYO5B MYO7B MYOCD MYOM1 MYOT NCAM1 NCEH1 NCK1 NCS1 NECTIN1 NEDD1 NEIL1 NEK2 NELL2 NFE2 NFE2L3 NFKB2 NFKBIE NHERF2 NHSL3 NKD1 NKD2 NKX3-2 NLN NLRP12 NOL3 NOS3 NPHS1 NPL NPPC NPY1R NQO1 NRBP2 NTRK3 NUDT1 NXNL2 OCA2 OGG1 OLFML2B OLR1 OR10AD1 OR2A1 OR2I1 OSBP2 P2RX2 P4HA1 PAK3 PALM2AKAP2 PARD6G PBK PCDH1 PCDHB6 PCDHB7 PCNA PDE11A PDLIM4 PDP2 PDPN PEAR1 PECAM1 PERP PGAP1 PGM1 PGRMC2 PHF7 PHLDB2 PIK3C2B PIK3R3 PIMREG PKD1L2 PKD1L3 PKIB PKM PKN3 PKP1 PKP2 PLA2G4F PLA2G7 PLAC8 PLCH2 PLD5 PLEK PLEK2 PLGRKT PLLP PLN PMAIP1 POGLUT1 POLR1F PPM1N PPP1R12B PPP1R14A PPP1R14C PPP1R3C PPP1R3E PPP2R2C PRLR PRODH PROKR1 PRRG4 PRRT4 PSD3 PSMA4 PSTPIP2 PTGES PTPN20 PTPRB PTTG1 PYCARD PYGM RAB13 RAB39A RAB3C RAB40B RACGAP1 RAD51AP1 RAET1E RAI14 RAPGEF3 RASAL1 RASEF RASGEF1A RASIP1 RASSF4 RBM24 RCC2 RDH5 RDM1 REEP1 RELB RELN RERGL RFX5 RGPD3 RGPD6 RGS6 RIMS1 RMI1 RMI2 RNF152 RNF19B ROBO1 ROBO2 RPL22L1 RPS6KL1 RTKN2 RYR2 S100A14 S100P S1PR3 S1PR5 SAA1 SACK1B SAMD9L SBK1 SBSPON SCD5 SCML2 SCN4A SCN4B SDC4 SDSL SEMA3B SERPINB8 SERPINE2 SERTAD2 SFTPA1 SGPL1 SGPP2 SH3BP1 SHANK3 SHISA2 SHROOM1 SIGLEC12 SIGLEC8 SIX1 SLC10A1 SLC12A4 SLC14A2 SLC16A14 SLC1A2 SLC22A25 SLC24A3 SLC25A37 SLC25A4 SLC25A40 SLC26A4 SLC26A9 SLC2A1 SLC34A2 SLC35F1 SLC38A11 SLC6A16 SLC6A4 SLC9A2 SLC9A7 SMAD6 SMARCD3 SMC2 SMCO4 SMIM41 SMTN SORBS2 SORD SOX18 SOX2 SOX5 SOX8 SOX9 SPATA31G1 SPIB SPINK5 SPINT2 SRD5A1 SSTR1 SSTR2 ST6GALNAC1 ST6GALNAC3 ST8SIA1 STAB2 STAP2 STARD10 STRADB STUM SYNDIG1 SYNE1 SYNM SYT2 TAFA5 TCIM TCN1 TDRD5 TDRD6 TEF TENM2 TFEC TIFAB TINAGL1 TK1 TLCD4 TLR8 TMC5 TMCC2 TMEM119 TMEM151B TMEM176A TMEM178B TMEM198 TMEM25 TMEM44 TMEM51 TMEM52B TMEM54 TMEM8B TMOD1 TNF TNFAIP3 TNFRSF11A TNFRSF11B TNFRSF4 TNFRSF9 TNFSF10 TNFSF13B TNFSF4 TNIK TNNI1 TOP2A TP63 TPMT TRAF1 TRIM55 TRNP1 TRPA1 TRPM3 TRPV1 TRPV4 TSPEAR TSPYL2 TTK TTLL7 TTYH2 TUBA1C TXN UBASH3B UNC5B USHBP1 USP18 USP2 VAMP8 VANGL2 VASH2 VCAM1 VIPR1 VRK2 VSIG2 VSNL1 VSTM2L VWDE WDHD1 WFDC1 WFS1 WNK2 WNT2 ZBTB20 ZDHHC20 ZHX3 ZIC2 ZNF267 ZNF367 ZNF491 ZNF695 ZNF804A ZSCAN31

Column: JCMM-29-e70973-s002.xlsx-Table_S1_Primary_mRNA_DEGs-Unnamed_12
Genes (738): ABCA3 ABCA5 ABCB11 ABCC3 ABCC4 ABCC6 ABHD1 ABHD17C ABLIM3 ABRACL ABTB2 ACAT1 ACBD4 ACER2 ACHE ACOD1 ACP5 ACTG2 ADAM23 ADAMDEC1 ADAMTS14 ADCY4 ADGRG7 ADHFE1 ADRA1A ADRA2A ADTRP AHR AIF1 AIF1L AIG1 AKAP6 AKR1C1 AKR1C2 ALAS2 ALDH1A2 ALOX12 ALOX15 ALOX15B ALOX5AP ALPK2 AMH ANGPT1 ANGPT4 ANGPTL1 ANKRD22 ANKRD53 ANO2 ANXA8 ANXA8L1 APOBEC3B APOC1 ARG2 ARHGAP22 ARHGAP6 ARHGEF37 ARL4C ARNT2 ATP7B AZIN2 BBOX1 BCAT1 BCL2A1 BCL2L14 BEND6 BIRC3 BIRC5 BLVRA BMAL2 BMP2K BMP5 BNC1 BOLL BRSK2 BTD C11orf71 C13orf46 C1orf54 C5orf15 C6orf141 CABP1 CACNA1H CACNA2D3 CADM2 CALCOCO1 CALN1 CAP2 CAPG CAPN5 CARNS1 CASKIN2 CASP1 CASQ2 CAVIN4 CBLC CBLN1 CCDC152 CCDC3 CCDC69 CCL14 CCNA2 CCNB1 CCNF CCR5 CD1E CD2 CD200 CD24 CD300LF CD4 CD44 CD68 CD74 CD86 CD8B2 CD9 CDCA8 CDCP1 CDH26 CDH6 CDH7 CDK1 CDK18 CEACAM6 CELSR1 CENPF CENPW CEP15 CFL2 CHI3L1 CHRNA7 CHRNB4 CIT CKAP2L CLDN1 CLDN16 CLDN3 CLDN4 CLEC6A CLEC7A CLSTN2 CLVS1 CNN1 CNTNAP2 COBLL1 COL11A1 COL16A1 COL19A1 COL22A1 COL27A1 COL9A2 COMMD8 COMP COQ10A COQ6 COQ8A CORO2A COX6B2 COXFA4L3 CRHBP CSAD CSAG3 CSDC2 CST1 CSTA CTH CTSD CTSH CTSL CXCL17 CXCL9 CYBB CYP1B1 CYP27B1 DAPL1 DCT DDX4 DEFB132 DES DHDDS DHRS11 DLEC1 DLEU7 DLX5 DLX6 DMGDH DMKN DMXL2 DNAH1 DNAJC5B DNAJC6 DRAM1 DRP2 DSC2 DSC3 DSG3 DSP DUSP10 DUSP8 EFHD2 EGFL7 EIF3C ENPP1 ENTPD3 EPAS1 EPB41L1 EPB42 EPHB2 EPOP EPSTI1 EPYC ESCO2 ESM1 ESR2 ESRRB ETV5 ETV7 EXO1 EYA4 EYS FABP6 FAM111B FAM13A FAM163A FAM222A FANCB FANCL FAS FASLG FBN2 FCER1G FCGR1A FCGR3A FERMT1 FGD6 FHL5 FIGNL2 FITM2 FJX1 FLRT1 FMNL2 FMOD FN3K FOXM1 FOXN1 FOXP3 FOXQ1 FPR3 FRAS1 FRK FSCN1 FSTL4 FXYD3 GABRG3 GALNT1 GAPDH GARIN1A GATA2 GCSH GDPD3 GJA1 GJA3 GJB3 GJB5 GNA15 GNAZ GPAM GPER1 GPLD1 GPR137B GPR141 GPR17 GPR39 GPR82 GPR84 GPRIN2 GPT2 GREB1L GRIK3 GRIK5 GRIN1 GRIN2B GRIP1 GRM4 GSAP GSTO1 GZMA GZMB GZMK HAPLN1 HBB HBD HELLS HES2 HLA-DMB HLA-DOA HLA-DPA1 HLA-DPB1 HLA-DRA HLF HMOX1 HMSD HOXB9 HPGD HPRT1 HPSE2 HTATIP2 HYAL1 ICAM1 ICAM5 ID2 IFIH1 IGFL2 IGSF6 IKBKE IL17REL IL18 IL18R1 IL1R2 IL22RA2 IL2RA IL2RG IL32 IL4I1 IL7 INKA2 INPP1 INPP5J INSM1 ITGA2B ITGA8 ITGAV ITGB3 ITGB8 ITIH3 JADE1 JAK2 JPH2 KANK1 KCNA5 KCNAB1 KCNB1 KCNH3 KCNJ10 KCNMA1 KCNQ3 KCNT1 KCTD21 KDM4D KEL KIF1C KIF2C KIF4A KLB KLF8 KLHL31 KREMEN1 KREMEN2 KRT13 KRT16 KRT19 KRT2 KRT23 KRT5 LACC1 LACTB LAD1 LAMC2 LAMP3 LAP3 LAPTM5 LAYN LCAT LCN2 LCP1 LDB3 LDLRAD2 LETM2 LGALS9 LGI2 LGR5 LHCGR LHFPL2 LILRB4 LIMS2 LMNB2 LMOD1 LOXL4 LRRC1 LRRC10B LRRC15 LRRC55 LRRIQ1 LSAMP LTB LY75 LYZ MAD2L1 MAL2 MAP7D2 MARCKSL1 MASP1 MCAM MEOX1 MEP1A MFSD2B MGAM MGAM2 MGLL MICALL2 MILR1 MINDY1 MKI67 MLPH MLYCD MMP11 MMP12 MMP9 MMRN1 MOGAT2 MOXD1 MREG MRNIP MROH6 MSTN MTURN MUC15 MYBPC1 MYBPC2 MYCBPAP MYCL MYH11 MYO5B MYO7B MYOCD MYOM1 MYOT NCAM1 NCEH1 NCK1 NCS1 NECTIN1 NEDD1 NEIL1 NEK2 NELL2 NFE2 NFE2L3 NFKB2 NFKBIE NHERF2 NHSL3 NKD1 NKD2 NKX3-2 NLN NLRP12 NOL3 NOS3 NPHS1 NPL NPPC NPY1R NQO1 NRBP2 NTRK3 NUDT1 NXNL2 OCA2 OGG1 OLFML2B OLR1 OR10AD1 OR2A1 OR2I1 OSBP2 P2RX2 P4HA1 PAK3 PARD6G PBK PCDH1 PCDHB6 PCDHB7 PCNA PDLIM4 PDP2 PDPN PEAR1 PECAM1 PERP PGAP1 PGM1 PGRMC2 PHF7 PHLDB2 PIK3C2B PIK3R3 PIMREG PKD1L3 PKIB PKM PKN3 PKP1 PKP2 PLA2G4F PLA2G7 PLAC8 PLCH2 PLD5 PLEK PLEK2 PLGRKT PLLP PLN PMAIP1 POGLUT1 PPM1N PPP1R12B PPP1R14A PPP1R14C PPP1R3C PPP1R3E PPP2R2C PRLR PRODH PROKR1 PRRG4 PRRT4 PSD3 PSMA4 PSTPIP2 PTGES PTPN20 PTPRB PTTG1 PYCARD PYGM RAB13 RAB39A RAB3C RAB40B RACGAP1 RAD51AP1 RAET1E RAI14 RAPGEF3 RASAL1 RASEF RASGEF1A RASIP1 RASSF4 RBM24 RCC2 RDH5 RDM1 REEP1 RELB RELN RERGL RFX5 RGPD3 RGPD6 RGS6 RIMS1 RMI1 RMI2 RNF152 RNF19B ROBO1 ROBO2 RPL22L1 RPS6KL1 RTKN2 RYR2 S100A14 S100P S1PR3 S1PR5 SAA1 SACK1B SAMD9L SBK1 SBSPON SCD5 SCML2 SCN4A SCN4B SDC4 SDSL SEMA3B SERPINB8 SERPINE2 SERTAD2 SFTPA1 SGPL1 SGPP2 SH3BP1 SHANK3 SHISA2 SHROOM1 SIGLEC12 SIGLEC8 SIX1 SLC10A1 SLC12A4 SLC14A2 SLC16A14 SLC1A2 SLC22A25 SLC24A3 SLC25A37 SLC25A4 SLC25A40 SLC26A4 SLC26A9 SLC2A1 SLC34A2 SLC35F1 SLC38A11 SLC6A16 SLC6A4 SLC9A2 SLC9A7 SMAD6 SMARCD3 SMC2 SMCO4 SMTN SORBS2 SORD SOX18 SOX2 SOX5 SOX8 SOX9 SPATA31G1 SPIB SPINK5 SPINT2 SRD5A1 SSTR1 SSTR2 ST6GALNAC1 ST6GALNAC3 ST8SIA1 STAB2 STAP2 STARD10 STRADB STUM SYNDIG1 SYNE1 SYNM SYT2 TCIM TCN1 TDRD5 TDRD6 TEF TENM2 TFEC TIFAB TINAGL1 TK1 TLR8 TMC5 TMCC2 TMEM119 TMEM151B TMEM176A TMEM178B TMEM198 TMEM25 TMEM44 TMEM51 TMEM52B TMEM54 TMEM8B TMOD1 TNF TNFAIP3 TNFRSF11A TNFRSF11B TNFRSF4 TNFRSF9 TNFSF10 TNFSF13B TNFSF4 TNIK TNNI1 TOP2A TP63 TPMT TRAF1 TRIM55 TRNP1 TRPA1 TRPM3 TRPV1 TRPV4 TSPEAR TSPYL2 TTK TTLL7 TTYH2 TUBA1C TXN UBASH3B UNC5B USHBP1 USP18 USP2 VAMP8 VANGL2 VASH2 VCAM1 VIPR1 VRK2 VSIG2 VSNL1 VSTM2L VWDE WDHD1 WFDC1 WFS1 WNK2 WNT2 ZBTB20 ZDHHC20 ZHX3 ZIC2 ZNF267 ZNF367 ZNF491 ZNF695 ZNF804A ZSCAN31

Column: JCMM-29-e70973-s002.xlsx-Table_S7_mRNA_related_Genes-Supplementary_Table_7_mRNA_related_genes
Genes (835): ABCA10 ABCA12 ABCA6 ABCA9 ABI3BP ABLIM2 ACO1 ADCY5 ADGRG2 ADRM1 AFMID AHCY AIMP2 AK2 AKAP1 AKAP5 AKT1S1 ALCAM ALG3 ALKBH2 ALYREF ANKRD12 ANKRD13B AP1S1 APBA1 APH1B AQP7 AR ARHGEF19 ARID4A ARL16 ARL6IP4 ASB9 ASF1B ATAD3A ATF4 ATG101 ATIC ATM ATOSA ATP12A ATP5F1B ATP5MC1 ATP5MC2 ATP5ME ATP5MF ATP5PD ATP5PF ATP5PO ATP6V0A4 ATP8A1 ATXN3 AUNIP AUP1 AXIN2 B4GALT2 BANF1 BCAS1 BCAT2 BEND3 BNIP5 BOD1 BOLA3 BOP1 BRD10 BRMS1 BTF3 BUD31 C12orf57 C19orf38 C19orf53 C1GALT1 C1QBP C1QTNF7 C1orf115 C7 C8orf33 CAD CAMK2N2 CBX1 CBX2 CCDC124 CCDC28B CCDC39 CCDC82 CCDC86 CCDC88A CCL5 CCNB2 CCT2 CCT3 CCT5 CCT7 CD1B CD200R1 CD226 CD69 CD84 CDC25A CDC25C CDC42EP1 CDC45 CDC6 CDCA5 CDHR1 CDK16 CDK4 CDK5 CDK6 CDKN2B CDO1 CDT1 CEBPB CEMIP2 CENPM CENPO CENPX CEP85L CFAP54 CFL1 CGNL1 CHAF1B CHCHD3 CHCHD6 CHD9NB CHN1 CHPT1 CHURC1 CIART CISD3 CKS1B CLDN11 CLN5 CLPP CNGB3 CNOT9 COA3 COL12A1 COL3A1 COL8A1 COQ3 COX4I1 COX5B COX6A1 COX6B1 COX6C COX7A2 CPNE8 CPS1 CRPPA CS CSTB CTPS1 CUEDC2 CUTA CXCL11 CXCL12 CYC1 CYRIA CYSLTR1 DBI DCAKD DCHS2 DCTPP1 DDIT3 DDR2 DDX49 DGKH DGUOK DKC1 DLG5 DMAC2 DNAAF3 DNAH12 DNAH5 DNTTIP1 DOC2B DOCK11 DPH2 DPYD DRAP1 DRG1 DUS1L DUS3L E2F1 EBF1 EBNA1BP2 EBP ECSIT EEF1AKMT4 EEF1B2 EEF1D EEF2 EFNA5 EFTUD2 EIF3D EIF3G EIF3H EIF3I EIF3K EIF4EBP1 EIF5A EIF6 ELAPOR1 ELOB ELOF1 EMB EME1 EPCAM EPHX2 ERAL1 ERF ERGIC3 ERI3 ESPL1 ESRP1 EXOSC4 EXOSC5 FARSA FAU FBL FBLN1 FDPS FDXR FGF10 FIBP FILIP1 FIS1 FKBP4 FMO1 FMO3 FN1 FOXJ1 FOXRED2 FRMD4B FSD1 FTH1 GARIN1B GAS7 GATM GCAT GCNT1 GCNT4 GEMIN6 GET3 GFRA1 GFRA2 GFUS GIMAP8 GINS2 GINS3 GLRX3 GNAL GOT1 GOT2 GPCPD1 GPR174 GPRIN3 GPS1 GPX4 GRB7 GSTP1 GULP1 H2AC14 H2AC16 H2AC18 H2AC19 H2AC20 H2AC4 H2BC10 H2BC11 H2BC12 H2BC15 H2BC17 H2BC18 H2BC21 H2BC4 H2BC5 H3C14 H3C2 H4C15 H4C5 H4C8 HACD4 HAX1 HDGF HEPHL1 HIGD2A HINT1 HMG20B HMGA1 HNRNPAB HOPX HROB HSD17B10 HSP90AB1 HSPA12A HSPA8 HSPB1 HSPB8 HTRA3 HYCC1 HYDIN IDH2 IDH3B IGIP IL23A ILF2 IMP4 INHBA INSL6 IQGAP2 IQGAP3 ITGA4 ITGAX ITPR2 JPT1 JUNB JUP KAT2A KAT2B KCTD12 KDM7A KIAA1549L KIF18B KIF20A KIF22 KLHL28 KMO KNOP1 KNSTRN KRT18 KRT4 KRT8 KRTCAP3 KXD1 LCE1C LCMT1 LDLRAD1 LOC122455342 LOC122539214 LRRC34 LRRC4C LRRC75A LRRC8C LRRK1 LRRK2 LSM1 LSM3 MAD2L2 MAF1 MAGOH MANBAL MAZ MBNL3 MCAT MCM10 MCM2 MCM3 MCM4 MCM7 MCOLN2 MCRIP2 MDFIC MDH2 MDK MEA1 MED24 MEDAG METTL26 MEX3A MFN2 MGAT4A MICOS13 MIEN1 MIF MINDY2 MIX23 MLF2 MLST8 MMAB MPV17L2 MRPL10 MRPL11 MRPL14 MRPL15 MRPL17 MRPL18 MRPL2 MRPL21 MRPL22 MRPL24 MRPL27 MRPL28 MRPL33 MRPL34 MRPL36 MRPL37 MRPL4 MRPL40 MRPL45 MRPL51 MRPL54 MRPL58 MRPS15 MRPS18A MRPS18B MRPS2 MRPS21 MRPS33 MRPS34 MRTO4 MS4A4E MTCH2 MTX1 MUC13 MYBBP1A MYC MYG1 MYL6B MYO19 N4BP2L2 NABP1 NABP2 NAT2 NAXE NCAPH NCCRP1 NDUFA12 NDUFA3 NDUFB10 NDUFB11 NDUFB4 NDUFB9 NDUFS5 NDUFS8 NDUFV1 NELFE NET1 NGRN NHP2 NIPSNAP1 NIPSNAP3B NLE1 NME1 NME4 NOB1 NOC2L NOP10 NOP16 NOP56 NOX4 NPM1 NPM3 NR2C2AP NSDHL NSMCE1 NT5E NTHL1 NTNG1 NUDC NUTF2 OASL OCIAD2 ORC1 OSBPL6 OTUB1 P2RY12 P2RY14 PA2G4 PABPC1 PACSIN3 PADI3 PAFAH1B3 PAG1 PARK7 PARS2 PCBD1 PCCB PCDH9 PCGF2 PCSK5 PDCD11 PDCD2L PDCD5 PDCL3 PDHA1 PDLIM1 PDZD11 PEBP1 PEG3 PES1 PFDN2 PFKM PFKP PFN2 PGD PGM5 PHACTR2 PHB1 PHB2 PHF5A PIGU PIK3AP1 PIK3CG PIK3R1 PINX1 PIPOX PKP4 PLA2R1 PLAGL1 PLCL1 PLEKHG4 PLP2 PNPLA4 PNRC1 POLD2 POLDIP2 POLR2F POLR2H POLR2I POLR2J POMGNT1 POP1 POP7 POSTN POU2AF3 PPIA PPM1G PPM1K PPP1R14B PPP3CA PRDX2 PREX2 PRKACB PRKAR1B PRKCA PRMT1 PROM1 PROS1 PRPF19 PRPF31 PRSS2 PSIP1 PSMB3 PSMC3 PSMC4 PSMD3 PSMD8 PSRC1 PTDSS1 PTGDR PTGS1 PTMS PTPRC PTPRD PTPRO PTRHD1 PUF60 PURA PYCR1 R3HCC1 RAB25 RAB5C RACK1 RAD23A RAD51 RAD54L RAN RANBP1 RANBP3L RAPGEF6 RASA2 RCC1 RCCD1 RECK RESF1 RFC2 RFXANK RGPD8 RGS13 RHNO1 RITA1 RMP24 RNF125 RNF126 RNF181 RNF43 RNPS1 ROCK1 RPL13A RPL14 RPL18 RPL18A RPL19 RPL23A RPL24 RPL26L1 RPL27 RPL27A RPL3 RPL30 RPL35A RPL36 RPL37 RPL37A RPL38 RPL6 RPL7 RPL8 RPLP0 RPLP1 RPLP2 RPP40 RPS11 RPS12 RPS14 RPS16 RPS2 RPS20 RPS23 RPS24 RPS27A RPS4X RPS5 RPS9 RPUSD1 RRP1 RRP12 RRP9 RUNDC3B RUVBL2 SAE1 SAMD4A SCN7A SCNN1A SCNN1G SCRN1 SDHB SENP7 SERPINE1 SESN3 SETX SF3B4 SGMS2 SGPP1 SGTA SH2D1A SH3BP4 SH3RF3 SHE SHISAL1 SHMT2 SHOC1 SKAP2 SLC16A7 SLC22A15 SLC22A3 SLC25A3 SLC25A39 SLC29A2 SLC2A12 SLC35B1 SLC35D4 SLC38A6 SLCO1A2 SLIRP SLX9 SMAD9 SMARCD1 SMARCD2 SMC5 SMIM35 SMPD4 SMYD5 SNF8 SNRK SNRNP40 SNRPA SNRPC SNRPD1 SNRPD2 SNRPF SNRPG SNU13 SOD1 SOS2 SP6 SPAG5 SPART SPINDOC SRM SSBP1 SSRP1 ST8SIA4 STC1 STEAP3 STEAP4 STIP1 STK17B STMN1 STX7 STXBP5 STYX SUCLG1 SVEP1 SYNE3 SYT15B TARBP2 TBC1D3G TBX18 TEAD4 TEKT1 TENM1 TFAP4 TGFBR2 TGFBR3 THAP4 THBS2 THEMIS THOC3 THOP1 TICRR TIMELESS TIMM13 TIMM17B TIMM23 TIMM44 TIMM50 TKT TLR7 TMEM106C TMEM132B TMEM177 TMEM243 TMEM97 TMEM98 TMF1 TMSB10 TMX2 TNPO2 TOM1L1 TOMM40 TONSL TOP1MT TPI1 TPX2 TRAF7 TRAP1 TRAPPC3 TRIP13 TRMT112 TROAP TRPC1 TTC14 TTC39B TTLL12 TTLL4 TUBA1B TUBG1 TUFM TUT7 TWNK TXNL4A UBA52 UBC UBE2C UBE2M UBE2S UBE2T UBL5 UBL7 UBQLN4 UGCG ULK2 UMPS UNC5C UNG UQCC2 UQCC4 UQCR10 UQCRQ USP39 UTP4 VCAN VIL1 VNN2 VPS25 VPS72 VWA3A WDR76 XRCC6 XTBD1 XYLT1 YARS1 YBX1 ZBTB16 ZBTB38 ZBTB39 ZDHHC21 ZDHHC9 ZEB1 ZEB2 ZFP64 ZFPM2 ZMAT1 ZMAT3 ZMYM6 ZNF16 ZNF205 ZNF208 ZNF257 ZNF32 ZNF366 ZNF385C ZNF408 ZNF428 ZNF429 ZNF432 ZNF441 ZNF471 ZNF483 ZNF484 ZNF611 ZNF626 ZNF681 ZNF699 ZNF708 ZNF737 ZNF768 ZNF813 ZNF83 ZNF880 ZNG1E ZWINT

Column: JCMM-29-e70973-s002.xlsx-Table_S7_mRNA_related_Genes-Unnamed_1
Genes (575): ABCA12 ABLIM2 ADRM1 AFMID AHCY AIMP2 AK2 AKAP1 AKT1S1 ALG3 ALKBH2 ALYREF ANKRD13B AP1S1 ARHGEF19 ARL16 ARL6IP4 ASB9 ASF1B ATAD3A ATF4 ATG101 ATIC ATP5F1B ATP5MC1 ATP5MC2 ATP5ME ATP5MF ATP5PD ATP5PF ATP5PO AUNIP AUP1 B4GALT2 BANF1 BCAT2 BEND3 BNIP5 BOD1 BOLA3 BOP1 BRMS1 BTF3 BUD31 C12orf57 C19orf38 C19orf53 C1QBP C8orf33 CAD CAMK2N2 CBX1 CBX2 CCDC124 CCDC28B CCDC86 CCL5 CCNB2 CCT2 CCT3 CCT5 CCT7 CDC25A CDC25C CDC42EP1 CDC45 CDC6 CDCA5 CDK16 CDK4 CDK5 CDT1 CENPM CENPO CENPX CFL1 CHAF1B CHCHD3 CHCHD6 CHN1 CIART CISD3 CKS1B CLPP CNGB3 CNOT9 COA3 COQ3 COX4I1 COX5B COX6A1 COX6B1 COX6C COX7A2 CPS1 CS CSTB CTPS1 CUEDC2 CUTA CYC1 DBI DCAKD DCTPP1 DDIT3 DDX49 DGUOK DKC1 DLG5 DMAC2 DNTTIP1 DOC2B DPH2 DRAP1 DRG1 DUS1L DUS3L E2F1 EBNA1BP2 EBP ECSIT EEF1AKMT4 EEF1B2 EEF1D EEF2 EFTUD2 EIF3D EIF3G EIF3H EIF3I EIF3K EIF4EBP1 EIF5A EIF6 ELAPOR1 ELOB ELOF1 EME1 EPCAM EPHX2 ERAL1 ERF ERGIC3 ERI3 ESPL1 ESRP1 EXOSC4 EXOSC5 FARSA FAU FBL FDPS FDXR FIBP FIS1 FKBP4 FMO1 FMO3 FOXRED2 FSD1 GARIN1B GCAT GEMIN6 GET3 GFUS GINS2 GINS3 GLRX3 GOT1 GOT2 GPS1 GPX4 GRB7 GSTP1 H2AC14 H2AC16 H2AC18 H2AC19 H2AC20 H2AC4 H2BC10 H2BC11 H2BC12 H2BC15 H2BC17 H2BC18 H2BC21 H2BC4 H2BC5 H3C14 H3C2 H4C15 H4C5 H4C8 HAX1 HDGF HIGD2A HINT1 HMG20B HMGA1 HNRNPAB HROB HSD17B10 HSP90AB1 HSPA8 HSPB1 IDH2 IDH3B IL23A ILF2 IMP4 IQGAP3 JPT1 JUP KAT2A KIAA1549L KIF18B KIF20A KIF22 KNOP1 KNSTRN KRT18 KRT8 KRTCAP3 KXD1 LCE1C LCMT1 LOC122455342 LRRC75A LSM1 LSM3 MAD2L2 MAF1 MAGOH MANBAL MAZ MCAT MCM10 MCM2 MCM3 MCM4 MCM7 MCRIP2 MDH2 MDK MEA1 MED24 METTL26 MEX3A MFN2 MICOS13 MIEN1 MIF MIX23 MLF2 MLST8 MMAB MPV17L2 MRPL10 MRPL11 MRPL14 MRPL15 MRPL17 MRPL18 MRPL2 MRPL21 MRPL22 MRPL24 MRPL27 MRPL28 MRPL33 MRPL34 MRPL36 MRPL37 MRPL4 MRPL40 MRPL45 MRPL51 MRPL54 MRPL58 MRPS15 MRPS18A MRPS18B MRPS2 MRPS21 MRPS33 MRPS34 MRTO4 MTCH2 MTX1 MYBBP1A MYC MYG1 MYL6B MYO19 NABP2 NAT2 NAXE NCAPH NDUFA12 NDUFA3 NDUFB10 NDUFB11 NDUFB4 NDUFB9 NDUFS5 NDUFS8 NDUFV1 NELFE NET1 NGRN NHP2 NIPSNAP1 NLE1 NME1 NME4 NOB1 NOC2L NOP10 NOP16 NOP56 NPM1 NPM3 NR2C2AP NSDHL NSMCE1 NTHL1 NUDC NUTF2 OASL OCIAD2 ORC1 OTUB1 PA2G4 PABPC1 PACSIN3 PADI3 PAFAH1B3 PARK7 PARS2 PCBD1 PCCB PCGF2 PDCD11 PDCD2L PDCD5 PDCL3 PDHA1 PDLIM1 PDZD11 PEBP1 PES1 PFDN2 PFKM PFKP PFN2 PGD PHB1 PHB2 PHF5A PIGU PINX1 PIPOX PKP4 PLEKHG4 PLP2 PNPLA4 POLD2 POLDIP2 POLR2F POLR2H POLR2I POLR2J POMGNT1 POP1 POP7 POU2AF3 PPIA PPM1G PPP1R14B PRDX2 PRKAR1B PRMT1 PRPF19 PRPF31 PRSS2 PSMB3 PSMC3 PSMC4 PSMD3 PSMD8 PSRC1 PTDSS1 PTMS PTRHD1 PUF60 PYCR1 R3HCC1 RAB25 RAB5C RACK1 RAD23A RAD51 RAD54L RAN RANBP1 RCC1 RCCD1 RFC2 RFXANK RHNO1 RITA1 RMP24 RNF126 RNF181 RNF43 RNPS1 RPL13A RPL14 RPL18 RPL18A RPL19 RPL23A RPL24 RPL26L1 RPL27 RPL27A RPL3 RPL30 RPL35A RPL36 RPL37 RPL37A RPL38 RPL6 RPL7 RPL8 RPLP0 RPLP1 RPLP2 RPP40 RPS11 RPS12 RPS14 RPS16 RPS2 RPS20 RPS23 RPS24 RPS27A RPS4X RPS5 RPS9 RPUSD1 RRP1 RRP12 RRP9 RUVBL2 SAE1 SCNN1G SDHB SF3B4 SGTA SH3BP4 SHMT2 SLC25A3 SLC25A39 SLC29A2 SLC2A12 SLC35B1 SLC35D4 SLCO1A2 SLIRP SLX9 SMARCD1 SMARCD2 SMPD4 SMYD5 SNF8 SNRNP40 SNRPA SNRPC SNRPD1 SNRPD2 SNRPF SNRPG SNU13 SOD1 SP6 SPAG5 SPINDOC SRM SSBP1 SSRP1 STEAP3 STIP1 STMN1 SUCLG1 TARBP2 TBC1D3G TEAD4 TFAP4 THAP4 THOC3 THOP1 TICRR TIMELESS TIMM13 TIMM17B TIMM23 TIMM44 TIMM50 TKT TMEM106C TMEM177 TMEM97 TMEM98 TMSB10 TMX2 TNPO2 TOM1L1 TOMM40 TONSL TOP1MT TPI1 TPX2 TRAF7 TRAP1 TRAPPC3 TRIP13 TRMT112 TROAP TTLL12 TTLL4 TUBA1B TUBG1 TUFM TWNK TXNL4A UBA52 UBC UBE2C UBE2M UBE2S UBE2T UBL5 UBL7 UBQLN4 UMPS UNG UQCC2 UQCC4 UQCR10 UQCRQ USP39 UTP4 VIL1 VPS25 VPS72 WDR76 XRCC6 XTBD1 YARS1 YBX1 ZBTB39 ZDHHC9 ZFP64 ZNF16 ZNF205 ZNF32 ZNF385C ZNF408 ZNF428 ZNF768 ZWINT

Column: JCMM-29-e70973-s002.xlsx-Table_S7_mRNA_related_Genes-Unnamed_2
Genes (234): ABCA10 ABCA6 ABCA9 ABI3BP ACO1 ADCY5 ADGRG2 AKAP5 ALCAM ALPK2 ANKRD12 APBA1 APH1B AQP7 AR ARID4A ATM ATOSA ATP8A1 ATXN3 AXIN2 BRD10 C1GALT1 C1QTNF7 C1orf115 C7 CCDC39 CCDC82 CCDC88A CD1B CD200R1 CD226 CD69 CD84 CDHR1 CDK6 CDKN2B CDO1 CEMIP2 CEP85L CFAP54 CGNL1 CHPT1 CHURC1 CLDN11 CLN5 CPNE8 CRPPA CXCL12 CYP1B1 CYRIA CYSLTR1 DCHS2 DDR2 DGKH DOCK11 DPYD EBF1 EFNA5 EMB FAM163A FGF10 FILIP1 FRMD4B GAS7 GATM GCNT1 GCNT4 GFRA1 GFRA2 GIMAP8 GNAL GPCPD1 GPR174 GPRIN2 GPRIN3 GULP1 HACD4 HEPHL1 HOPX HPGD HSPA12A HSPB8 HYCC1 IGIP IL18 INSL6 IQGAP2 ITGA4 ITGAX ITPR2 KAT2B KCNJ10 KCTD12 KDM7A KLHL28 KMO LOC122539214 LRRC34 LRRC4C LRRC8C LRRK1 LRRK2 MARCHF1 MBNL3 MCOLN2 MDFIC MGAT4A MINDY2 MS4A4E N4BP2L2 NABP1 NIPSNAP3B NT5E NTNG1 OSBPL6 P2RY12 P2RY14 PAG1 PCDH9 PCSK5 PEG3 PGM5 PHACTR2 PIK3AP1 PIK3CG PIK3R1 PLA2R1 PLAGL1 PLCL1 PPM1K PPP3CA PREX2 PRKACB PRKCA PROS1 PSIP1 PTGDR PTGS1 PTPRC PTPRD PTPRO PURA RANBP3L RAPGEF6 RASA2 RECK RESF1 RGPD8 RGS13 RNF125 ROCK1 RUNDC3B S1PR3 SAMD4A SCN7A SCRN1 SENP7 SESN3 SETX SGMS2 SGPP1 SH2D1A SH3RF3 SHE SHISAL1 SHOC1 SKAP2 SLC16A7 SLC22A15 SLC22A3 SLC38A6 SMAD9 SMC5 SNRK SOS2 SPART ST8SIA4 STEAP4 STK17B STX7 STXBP5 STYX SVEP1 SYNE3 SYT15B TBX18 TENM1 TFEC TGFBR2 TGFBR3 THEMIS TLR7 TMEM132B TMEM243 TMF1 TRPC1 TTC14 TTC39B TUT7 UGCG ULK2 UNC5C VNN2 VWDE XYLT1 ZBTB16 ZBTB38 ZDHHC21 ZEB1 ZEB2 ZFPM2 ZMAT1 ZMAT3 ZMYM6 ZNF208 ZNF257 ZNF366 ZNF429 ZNF432 ZNF441 ZNF471 ZNF483 ZNF484 ZNF611 ZNF626 ZNF681 ZNF699 ZNF708 ZNF737 ZNF813 ZNF83 ZNF880 ZNG1E

Column: JCMM-29-e70973-s002.xlsx-Table_S7_mRNA_related_Genes-Unnamed_3
Genes (171): ABCC4 ADTRP AFAP1 AK2 ALKBH7 ALPL AMH ANKRD22 ATF5 ATRNL1 BACH2 BAD BCL2L14 BCO2 BID BLVRA BLVRB BMAL2 BOLA3 BTG3 C19orf18 CACNA1H CCDC88A CCDC88C CCL20 CD200 CD4 CHCHD2 CHI3L1 CHRNB4 CLDN4 CLEC7A COL28A1 COX4I1 COX7B CRB3 CSAG2 CSRNP3 CSRP1 CUX2 CXCL9 DDA1 DDX4 DGKD DLEU7 DRAM1 DSC2 DSG3 DUSP10 DZIP3 ELK1 EPHX2 ERC2 ETV7 FAH FAM111B FAS FBXO40 FERMT1 FGD6 FOXP1 FXYD3 GABRG3 GADD45A GJA1 GJB3 GPR17 GPRIN1 HES2 HMSD HPSE2 HS3ST4 ICAM1 IKBKE IL15RA IL1R2 ITGB6 KCNH3 KCNJ6 KDM4D KEAP1 KEL KIAA0586 KRT16 LAMC2 LDB3 MAP3K7CL MED30 MIIP MILR1 MMP24 MOGAT2 MOXD1 MREG MRFAP1 MRPL34 MRPS12 MT3 MYO3B MYOM1 NCK1 NDUFA1 NFKB2 NT5E OAZ1 OCIAD2 PCDHB15 PCSK5 PDIA6 PDLIM4 PEG3 PFN2 PGRMC2 PINX1 PLA2R1 PLEK PNMA3 POMP PPP1R36 PPP1R3C PRODH PSIP1 PSMB6 PTPRO RAB3C RAD23A REEP1 RFX5 RNF19B RTCB SCIN SERTAD1 SFTPA1 SIX1 SLC16A7 SLC16A9 SLC2A1 SLC4A8 SLC9A7 SLC9C2 SMC5 SPR STK32B STK38 SYNGR2 SYTL2 TAGLN2 TCL1B TEF TENM2 TIMM17B TMEM8B TNFAIP3 TNFRSF4 TNFSF10 TOM1L1 TRAPPC6A TRIP13 TRPA1 TSPAN17 TSPO TSR3 UBASH3B UHRF2 VRK2 WASF1 XKR5 ZMAT1 ZNF267 ZNF626 ZNF782

Column: JCMM-29-e70973-s002.xlsx-Table_S7_mRNA_related_Genes-Unnamed_4
Genes (23): AK2 BOLA3 CCDC88A COX4I1 EPHX2 MRPL34 NT5E OCIAD2 PCSK5 PEG3 PFN2 PINX1 PLA2R1 PSIP1 PTPRO RAD23A SLC16A7 SMC5 TIMM17B TOM1L1 TRIP13 ZMAT1 ZNF626

Column: JCMM-29-e70973-s002.xlsx-Table_S24_CeRNA-Supplementary_Table_24_ceRNA_813_mRNAs_143_lncrnas_and_24_miRNAs
Genes (809): ABCA10 ABCA12 ABCA6 ABCA9 ABI3BP ABLIM2 ACO1 ADCY5 ADGRG2 ADRM1 AFMID AHCY AIMP2 AK2 AKAP1 AKAP5 AKT1S1 ALCAM ALG3 ALKBH2 ALPK2 ALYREF ANKRD12 ANKRD13B AP1S1 APBA1 APH1B AQP7 AR ARHGEF19 ARID4A ARL16 ARL6IP4 ASB9 ASF1B ATAD3A ATF4 ATG101 ATIC ATM ATOSA ATP5F1B ATP5MC1 ATP5MC2 ATP5ME ATP5MF ATP5PD ATP5PF ATP5PO ATP8A1 ATXN3 AUNIP AUP1 AXIN2 B4GALT2 BANF1 BCAT2 BEND3 BNIP5 BOD1 BOLA3 BOP1 BRD10 BRMS1 BTF3 BUD31 C12orf57 C19orf38 C19orf53 C1GALT1 C1QBP C1QTNF7 C1orf115 C7 C8orf33 CAD CAMK2N2 CBX1 CBX2 CCDC124 CCDC28B CCDC39 CCDC82 CCDC86 CCDC88A CCL5 CCNB2 CCT2 CCT3 CCT5 CCT7 CD1B CD200R1 CD226 CD69 CD84 CDC25A CDC25C CDC42EP1 CDC45 CDC6 CDCA5 CDHR1 CDK16 CDK4 CDK5 CDK6 CDKN2B CDO1 CDT1 CEMIP2 CENPM CENPO CENPX CEP85L CFAP54 CFL1 CGNL1 CHAF1B CHCHD3 CHCHD6 CHN1 CHPT1 CHURC1 CIART CISD3 CKS1B CLDN11 CLN5 CLPP CNGB3 CNOT9 COA3 COQ3 COX4I1 COX5B COX6A1 COX6B1 COX6C COX7A2 CPNE8 CPS1 CRPPA CS CSTB CTPS1 CUEDC2 CUTA CXCL12 CYC1 CYP1B1 CYRIA CYSLTR1 DBI DCAKD DCHS2 DCTPP1 DDIT3 DDR2 DDX49 DGKH DGUOK DKC1 DLG5 DMAC2 DNTTIP1 DOC2B DOCK11 DPH2 DPYD DRAP1 DRG1 DUS1L DUS3L E2F1 EBF1 EBNA1BP2 EBP ECSIT EEF1AKMT4 EEF1B2 EEF1D EEF2 EFNA5 EFTUD2 EIF3D EIF3G EIF3H EIF3I EIF3K EIF4EBP1 EIF5A EIF6 ELAPOR1 ELOB ELOF1 EMB EME1 EPCAM EPHX2 ERAL1 ERF ERGIC3 ERI3 ESPL1 ESRP1 EXOSC4 EXOSC5 FAM163A FARSA FAU FBL FDPS FDXR FGF10 FIBP FILIP1 FIS1 FKBP4 FMO1 FMO3 FOXRED2 FRMD4B FSD1 GARIN1B GAS7 GATM GCAT GCNT1 GCNT4 GEMIN6 GET3 GFRA1 GFRA2 GFUS GIMAP8 GINS2 GINS3 GLRX3 GNAL GOT1 GOT2 GPCPD1 GPR174 GPRIN2 GPRIN3 GPS1 GPX4 GRB7 GSTP1 GULP1 H2AC14 H2AC16 H2AC18 H2AC19 H2AC20 H2AC4 H2BC10 H2BC11 H2BC12 H2BC15 H2BC17 H2BC18 H2BC21 H2BC4 H2BC5 H3C14 H3C2 H4C15 H4C5 H4C8 HACD4 HAX1 HDGF HEPHL1 HIGD2A HINT1 HMG20B HMGA1 HNRNPAB HOPX HPGD HROB HSD17B10 HSP90AB1 HSPA12A HSPA8 HSPB1 HSPB8 HYCC1 IDH2 IDH3B IGIP IL18 IL23A ILF2 IMP4 INSL6 IQGAP2 IQGAP3 ITGA4 ITGAX ITPR2 JPT1 JUP KAT2A KAT2B KCNJ10 KCTD12 KDM7A KIAA1549L KIF18B KIF20A KIF22 KLHL28 KMO KNOP1 KNSTRN KRT18 KRT8 KRTCAP3 KXD1 LCE1C LCMT1 LOC122455342 LOC122539214 LRRC34 LRRC4C LRRC75A LRRC8C LRRK1 LRRK2 LSM1 LSM3 MAD2L2 MAF1 MAGOH MANBAL MARCHF1 MAZ MBNL3 MCAT MCM10 MCM2 MCM3 MCM4 MCM7 MCOLN2 MCRIP2 MDFIC MDH2 MDK MEA1 MED24 METTL26 MEX3A MFN2 MGAT4A MICOS13 MIEN1 MIF MINDY2 MIX23 MLF2 MLST8 MMAB MPV17L2 MRPL10 MRPL11 MRPL14 MRPL15 MRPL17 MRPL18 MRPL2 MRPL21 MRPL22 MRPL24 MRPL27 MRPL28 MRPL33 MRPL34 MRPL36 MRPL37 MRPL4 MRPL40 MRPL45 MRPL51 MRPL54 MRPL58 MRPS15 MRPS18A MRPS18B MRPS2 MRPS21 MRPS33 MRPS34 MRTO4 MS4A4E MTCH2 MTX1 MYBBP1A MYC MYG1 MYL6B MYO19 N4BP2L2 NABP1 NABP2 NAT2 NAXE NCAPH NDUFA12 NDUFA3 NDUFB10 NDUFB11 NDUFB4 NDUFB9 NDUFS5 NDUFS8 NDUFV1 NELFE NET1 NGRN NHP2 NIPSNAP1 NIPSNAP3B NLE1 NME1 NME4 NOB1 NOC2L NOP10 NOP16 NOP56 NPM1 NPM3 NR2C2AP NSDHL NSMCE1 NT5E NTHL1 NTNG1 NUDC NUTF2 OASL OCIAD2 ORC1 OSBPL6 OTUB1 P2RY12 P2RY14 PA2G4 PABPC1 PACSIN3 PADI3 PAFAH1B3 PAG1 PARK7 PARS2 PCBD1 PCCB PCDH9 PCGF2 PCSK5 PDCD11 PDCD2L PDCD5 PDCL3 PDHA1 PDLIM1 PDZD11 PEBP1 PEG3 PES1 PFDN2 PFKM PFKP PFN2 PGD PGM5 PHACTR2 PHB1 PHB2 PHF5A PIGU PIK3AP1 PIK3CG PIK3R1 PINX1 PIPOX PKP4 PLA2R1 PLAGL1 PLCL1 PLEKHG4 PLP2 PNPLA4 POLD2 POLDIP2 POLR2F POLR2H POLR2I POLR2J POMGNT1 POP1 POP7 POU2AF3 PPIA PPM1G PPM1K PPP1R14B PPP3CA PRDX2 PREX2 PRKACB PRKAR1B PRKCA PRMT1 PROS1 PRPF19 PRPF31 PRSS2 PSIP1 PSMB3 PSMC3 PSMC4 PSMD3 PSMD8 PSRC1 PTDSS1 PTGDR PTGS1 PTMS PTPRC PTPRD PTPRO PTRHD1 PUF60 PURA PYCR1 R3HCC1 RAB25 RAB5C RACK1 RAD23A RAD51 RAD54L RAN RANBP1 RANBP3L RAPGEF6 RASA2 RCC1 RCCD1 RECK RESF1 RFC2 RFXANK RGPD8 RGS13 RHNO1 RITA1 RMP24 RNF125 RNF126 RNF181 RNF43 RNPS1 ROCK1 RPL13A RPL14 RPL18 RPL18A RPL19 RPL23A RPL24 RPL26L1 RPL27 RPL27A RPL3 RPL30 RPL35A RPL36 RPL37 RPL37A RPL38 RPL6 RPL7 RPL8 RPLP0 RPLP1 RPLP2 RPP40 RPS11 RPS12 RPS14 RPS16 RPS2 RPS20 RPS23 RPS24 RPS27A RPS4X RPS5 RPS9 RPUSD1 RRP1 RRP12 RRP9 RUNDC3B RUVBL2 S1PR3 SAE1 SAMD4A SCN7A SCNN1G SCRN1 SDHB SENP7 SESN3 SETX SF3B4 SGMS2 SGPP1 SGTA SH2D1A SH3BP4 SH3RF3 SHE SHISAL1 SHMT2 SHOC1 SKAP2 SLC16A7 SLC22A15 SLC22A3 SLC25A3 SLC25A39 SLC29A2 SLC2A12 SLC35B1 SLC35D4 SLC38A6 SLCO1A2 SLIRP SLX9 SMAD9 SMARCD1 SMARCD2 SMC5 SMPD4 SMYD5 SNF8 SNRK SNRNP40 SNRPA SNRPC SNRPD1 SNRPD2 SNRPF SNRPG SNU13 SOD1 SOS2 SP6 SPAG5 SPART SPINDOC SRM SSBP1 SSRP1 ST8SIA4 STEAP3 STEAP4 STIP1 STK17B STMN1 STX7 STXBP5 STYX SUCLG1 SVEP1 SYNE3 SYT15B TARBP2 TBC1D3G TBX18 TEAD4 TENM1 TFAP4 TFEC TGFBR2 TGFBR3 THAP4 THEMIS THOC3 THOP1 TICRR TIMELESS TIMM13 TIMM17B TIMM23 TIMM44 TIMM50 TKT TLR7 TMEM106C TMEM132B TMEM177 TMEM243 TMEM97 TMEM98 TMF1 TMSB10 TMX2 TNPO2 TOM1L1 TOMM40 TONSL TOP1MT TPI1 TPX2 TRAF7 TRAP1 TRAPPC3 TRIP13 TRMT112 TROAP TRPC1 TTC14 TTC39B TTLL12 TTLL4 TUBA1B TUBG1 TUFM TUT7 TWNK TXNL4A UBA52 UBC UBE2C UBE2M UBE2S UBE2T UBL5 UBL7 UBQLN4 UGCG ULK2 UMPS UNC5C UNG UQCC2 UQCC4 UQCR10 UQCRQ USP39 UTP4 VIL1 VNN2 VPS25 VPS72 VWDE WDR76 XRCC6 XTBD1 XYLT1 YARS1 YBX1 ZBTB16 ZBTB38 ZBTB39 ZDHHC21 ZDHHC9 ZEB1 ZEB2 ZFP64 ZFPM2 ZMAT1 ZMAT3 ZMYM6 ZNF16 ZNF205 ZNF208 ZNF257 ZNF32 ZNF366 ZNF385C ZNF408 ZNF428 ZNF429 ZNF432 ZNF441 ZNF471 ZNF483 ZNF484 ZNF611 ZNF626 ZNF681 ZNF699 ZNF708 ZNF737 ZNF768 ZNF813 ZNF83 ZNF880 ZNG1E ZWINT
